Paper: PMC4477895
Source: Rummagene, which extracts columns of genes from supplementary tables. Genes are given as human symbols even where the study used another organism, and not in the table's order.

Column: pone.0131405.s003.docx-0-Drug_transportersa
Caption: expression was affected by tenofovir in at least one cell line are shown in **S3 Table**  Effect of tenofovir on expression of drug transporters in cervico-vaginal cell lines.(DOCX)  Click here for additional data file
Genes (21): ABCA1, SLC3A2, SLC19A3, ABCA12, ABCC3, TAP2, ABCA2, SLC2A3, SLC7A6, SLC7A8, ABCD1, SLC7A7, ABCA13, SLC15A1, ABCA3, SLC19A2, ABCC5, SLC15A2, SLC2A1, SLCO3A1, ABCD4

Column: pone.0131405.s002.docx-0-Drug_transportersa
Caption: expression was affected by dapivirine in at least one cell line are shown in **S2 Table**  Effect of dapivirine on expression of drug transporters in cervico-vaginal cell lines.(DOCX)  Click here for additional data file
Genes (35): SLC19A2, SLC3A1, TAP2, SLCO2B1, SLCO3A1, ABCB6, ABCC5, ABCA12, SLC7A7, ABCC4, TAP1, SLC2A3, SLC38A5, ABCD1, SLC7A5, SLC7A9, ABCA3, SLC29A2, SLCO4A1, ABCA4, SLC28A3, SLC7A8, SLC15A2, ABCA2, SLCO2A1, SLC19A3, SLCO1B3, SLC38A2, SLC2A1, ABCA1, ABCC3, ABCA13, SLC29A1, SLC3A2, SLC7A11

Column: pone.0131405.s001.docx-0-Drug_transportersa
Caption: expression was affected by darunavir in at least one cell line are shown in **S1 Table**  Effect of darunavir on expression of drug transporters in cervico-vaginal cell lines.(DOCX)  Click here for additional data file
Genes (32): SLC7A5, SLC15A2, SLC38A5, SLCO4A1, SLC7A8, SLCO3A1, SLC7A11, TAP1, TAP2, SLCO2A1, SLC2A3, SLC38A2, ABCA12, ABCA2, SLC2A1, SLC3A2, SLC29A2, ABCB6, SLC7A9, ABCD1, SLCO1B3, ABCA4, SLC15A1, ABCA13, ABCC5, ABCA1, ABCC4, ABCC3, ABCA3, SLC28A3, SLCO1B1, SLC19A1
